Paper: PMC8395293
Gene lists read by software from the paper's tables and supplementary files (Rummagene). Names were converted to human gene symbols, whatever the organism studied; row order is not kept.

Column: ijms-22-08566.nxml--Code
Caption: and 250, respectively. Cross-comparing the three files led to a list of 83 proteins (**Table 1**)  List of spleen proteins exhibiting significant abundance changes (p < 0.05) common to the two comparisons: group 2 (G2, untreated tumor-bearing rats) vs. group 1 (G1, normal rats), and group 3 (G3, tumor-bearing rats treated with curcumin) vs. group 2. Non-significant differences for G3 vs. G1 = ns (p > 0.05). Gene names (in italics) are given for Rattus norvegicus. ↑ increase, ↓ decreaseAACSABCF3AHRANXA1ANXA5ARLYATPDCALRCELF2CNDP2CO9COR1ACPNE1DDX21DESMDJB11EFNB1FUBP1G6PIGDIAGDIBGRP78HCD2HNRPMHXK3IFM3IMPA1KAP0LEG1LRC59MBB1AMK03MTNAMVPMYL6OPLAPACN2PDCD4PDIA1PDLI5PHLB1PSB10PURBRHOARL13RL18RL3RL35AROA2SPRCSTIM1TAGL2USO1WDR1WIPF1ARF3CAH1DCUPHEM2NP1L1BIEACAN2CERUCO3CRPCSKFIBAFIBBFINCHEMOHSPB1S10A4ATOX1B3ATGYS2PRDX2ARP3CH10PDIA3PPIARL13ARS16RS23
Genes (43): AACS, ABCF3, AHR, ANXA1, ANXA5, ARF3, ATOX1, C6orf58, CALR, CELF2, CNDP2, CPNE1, CRP, CSK, CYP21A2, DDX21, EFNB1, ERVMER34-1, FN1, FUBP1, GYS2, HK3, HNRNPM, HSD17B10, HSPA5, HSPB1, IMPA1, MRI1, MVP, MYL6, NCKAP1, OPLAH, P4HB, PDCD4, PDIA3, PPIA, PRDX2, PURB, RHOA, STIM1, USO1, WDR1, WIPF1
